Paper: PMC11258365
Gene lists read by software from the paper's tables and supplementary files (Rummagene). Names were converted to human gene symbols, whatever the organism studied; row order is not kept.

Column: 41467_2024_50193_MOESM1_ESM.pdf-0-Unnamed_4
Genes (15): FAU, HTR1E, RPS13, RPS15, RPS16, RPS17, RPS18, RPS19, RPS20, RPS21, RPS24, RPS26, RPS27, RPS29, RPS5
